Gene lists read by software from the paper's tables and supplementary files (Rummagene). Names were converted to human gene symbols, whatever the organism studied; row order is not kept.

Genes (1001): PFKP, HSPD1, HEXA, GALNT14, SUPT16H, CTTN, C1QBP, L1CAM, H2BC14, MAN1A1, RPL18A, AKAP12, AP2B1, ANP32B, CALM3, PLAU, ACTB, RANGAP1, AGT, HSPB1, COL4A2, FSCN1, UBQLN1, B4GALT4, DSC3, GALNT10, RHOA, ATP6V1B2, ACTN4, PLIN3, PRSS22, HNRNPK, TBCB, LMNA, LAMP1, TINAGL1, LDHA, CCT2, PRMT1, PTPN11, SNRNP200, ACP1, SRI, COL6A2, PSMC5, AK1, LGMN, GGH, CBX1, WDR1, PACSIN2, HNRNPH1, FLNB, PSMD13, CLTC, UBE2Z, NXN, ALDOC, FH, TCP1, PSPH, MCTS1, FSTL3, ARF1, CNPY2, UXS1, PSMA3, RAB5C, YWHAQ, CTSC, MELTF, LASP1, PTPRJ, STMN1, PRSS23, CANT1, PSMB4, RPL35A, STC1, RPL5, HSPA8, PUF60, MCM2, ANXA3, CAPG, CAPZA2, MCAM, PRDX2, NIBAN2, UFC1, EXT2, GANAB, CLSTN3, ARPC3, MAT2B, PGAM1, SEMA4B, GPS1, HNRNPL, P4HB, RPL24, PDIA4, HSPG2, FBXO2, DSC2, GLO1, ADSS2, CIAO1, TUBA1C, AP1G1, HSP90AB1, KARS1, SF3B2, GDI1, ICOSLG, CFD, SUGT1, DDX17, IPO7, TPR, ADSL, PROS1, BTD, COPZ1, UBE2N, FKBP4, LRRN4, RPL6, GOLM1, JAG1, KRT18, ACAT2, RPS8, SERPINE1, IL6ST, RANBP1, MAPRE1, SNRPD3, TMEM132A, THSD4, COPB1, DKK3, PSMA7, NUTF2, SHMT1, MYL12A, CHST3, EIF4H, B4GALNT1, RECQL, SNRNP70, SPTBN1, GDF15, SEPTIN7, HMGB1, LTBP3, GLG1, IMPA1, RO60, VAT1, EIF5, G6PD, ANG, DPYSL2, PLEC, NID1, HYOU1, ACOT7, PCMT1, PDGFB, PRCP, EIF4A1, CTSV, PSMD8, TUBA1A, B2M, ENO2, H2AC6, ICAM1, GLRX3, RPL30, EIF3K, PAFAH1B1, VGF, DPP7, GLA, CALR, TPT1, DCPS, RDX, TATDN1, NPTX1, ITGA3, LMAN2, SPP1, TRA2A, RACK1, CPE, ACTR1A, MAN2A1, RPL27A, CARS1, VEGFA, TXNRD1, ANXA5, PSMB3, EHD1, PFDN2, PVR, LYPLA1, GPI, CSRP1, PA2G4, RCC2, HNRNPC, SAE1, MAGOH, PDCD6, SNX12, A4GALT, TIMP2, ARCN1, GPC1, RBBP4, ATRN, PFAS, PEPD, DSG2, PSG9, GNS, EPB41L2, ITPA, NDST1, PAK2, ECE1, SET, SDCBP, GRHPR, GFUS, SIRPA, ANXA2, SPAG9, CZIB, SUB1, MCM6, TPP1, CLUH, MYH9, SRM, UFM1, PSAT1, MSN, CTPS1, UBA2, CD46, SLIT2, EIF3J, NUCB1, XPO1, NOMO2, GALNT2, PSMD11, PSMB6, CBR1, PKM, SFPQ, GLOD4, HNRNPU, PPP1CA, LDLR, AKR1B1, BCAM, SERPINB6, NPNT, U2AF2, CD59, THRAP3, EIF3B, COL12A1, ADAM9, TFG, TFPI, FKBP3, MAMDC2, TGM2, MGAT4B, CRIM1, CHORDC1, CALU, STC2, PPP1R7, ATIC, TXNL1, RBP4, TIMP1, RRBP1, XRN2, NANS, NAPRT, CNBP, CTSL, RPLP1, POLR2H, HNRNPM, RPS19, LTBP2, CNN2, ACOT1, TUBB4B, CACYBP, PPP5C, TPM4, ETHE1, XYLT2, RELN, SEC24C, PLS3, HSPA1B, EGFR, RPS3A, SPTAN1, APLP2, HINT1, SEMA3C, EIF2S1, CNTNAP3, TWSG1, UBE2L3, TUBB6, EIF3F, ISYNA1, AARS1, NAPA, GRN, EZR, SORT1, VCL, SNX3, COPE, RNH1, MDH2, CLIC4, LAMC1, PFN1, SF1, CD109, RPS11, RARS1, PGM1, SDF4, RPL4, SNRPD2, RPSA, PSMA4, AHCY, CCAR2, PGLS, DUT, GBA1, IQGAP1, H1-5, EPHA2, PRPF19, S100A6, LIF, NUCB2, TPM3, FURIN, EEF1A2, PSME1, HARS1, ARPC4, MFGE8, GAS6, TUBB3, B4GAT1, WDR77, DYNLL1, TGFB1, MAT2A, BASP1, FUBP1, PAICS, PRKCSH, YWHAH, TLN1, EEF1G, H3C1, ARHGAP1, HNRNPAB, TPD52L2, SND1, RPL14, HDAC1, CD81, TMSB4X, COLGALT1, PSMD6, NOTCH2, ATP6AP2, CA2, GNPDA1, HNRNPD, BMP1, EIF6, ATF6B, PLXNB2, SCRN1, PPME1, DCBLD2, NUDC, PRDX1, NBEA, RPLP0, HSPE1, COPG1, TXNDC17, STIP1, YBX1, DNASE2, PDIA3, S100A10, EIF3E, TXN, CAPRIN1, ACADVL, MANF, HNRNPR, CSE1L, DBI, EXT1, PPT1, TUBB2B, ASNS, ATP5F1A, BUB3, PTPRK, CRYZ, KHDRBS1, FUS, SRSF3, NUDT5, HEXB, CBS, SEPTIN9, PDGFC, SRSF7, QSOX1, UCHL3, GALNT7, INHBA, MCM3, SSRP1, RPS20, ACTG1, GNB1, FN1, COPS6, DHX9, ASPH, ARPC2, MAGOHB, PAFAH1B3, ALDOA, PSMC1, PARK7, TMPO, ASL, PSMB2, CS, MGAT5, ADAM15, POMGNT1, CAND1, B4GALT1, PCBP1, BLVRA, PDIA6, EEF2, EIF3A, TPM1, CPNE1, IFT25, DSTN, MYL6, HNRNPA3, RUVBL2, ADAM10, SEC23A, CTSA, ELAVL1, DLK2, EIF3I, UBE2V1, UBE2D2, RAB11B, LOXL2, PSME3, DCTN2, NACA, PGD, RPL7A, PGM2, PLOD1, ADGRG6, MINPP1, AP1B1, TALDO1, PTPRF, MET, PAM, COPS5, GNPTG, PSMD3, ERP29, ARHGDIA, TSN, RPL18, EEF1A1, ANTXR1, NME2, THOP1, CLSTN1, FASN, PABPC1, AHSA1, SERBP1, DDB1, KPNA4, ADH5, RPL23A, PRMT5, PCBP2, TRIM28, NRDC, RPL22, EIF3C, PPIC, CTSH, GSS, CCT6A, PSMD9, EEF1B2, AHNAK, RPS12, SRP9, PSMA6, CAP1, FLNA, ENOPH1, CBX3, PSAP, STRAP, MATR3, GRB2, YBX3, NAP1L4, AK2, GSPT1, NRP1, CDC37, CRLF1, UBA1, UBE2I, SECTM1, ADPRS, FKBP1A, APP, PSMD2, ALYREF, PRDX3, DCTN1, FAT1, PFDN5, S100A11, SEPHS1, RPL12, UAP1, AKR7A2, APEH, MAPK1, EIF4A3, GAPDH, PPIA, CCT3, HAVCR1, EIF5A, YWHAE, CUTA, CCT5, NONO, WFDC2, NEDD8, MAP1B, PIK3IP1, SRPX, PCOLCE2, SMS, SERPINB1, RPL3, RPS3, SAFB, PADI2, COPS2, RPS6, THBS1, RPS23, CDV3, OTUB1, PDCD6IP, LFNG, HAT1, PPIL1, HLA-A, LDHB, EIF3L, IGFBP2, ST13, ILF2, POFUT1, COPS4, ERAP1, RUVBL1, ACAT1, HSPA5, COPA, ECH1, CMBL, ANXA1, ACTN1, LTA4H, CHST14, NENF, RPS2, CTSB, ACLY, KPNA2, VCAN, ATP6V1A, CLTA, FAM3C, CORO1B, RPL13, NPM1, QPCT, FTO, QNG1, CA11, DNM1L, KPNB1, PREP, ATP5F1B, COL4A1, SF3B1, SF3A1, TKT, NSFL1C, RAN, XRCC5, ERH, IGFBP7, COPB2, MAN1B1, COL6A1, TGFBI, LTBP4, HSPA9, HNRNPF, MBTPS1, AIFM1, EPRS1, CDC42, VIM, USP5, SGCE, SYNCRIP, CAST, HSP90AA1, ANP32A, PSMD1, COCH, NME1, TPI1, SLC3A2, GALNS, CUL2, BPNT1, PSMC4, LAMA5, NEO1, TUBB8, PSMB5, HSP90B1, MYOF, YWHAG, SEMA3A, PLAUR, PEA15, CNDP2, DNAJC8, GSTP1, TARS1, LSR, GSTO1, RPL7, AKR1A1, ACO2, TKFC, MGAT1, RPS15A, DARS1, SRSF2, PCBD1, DYNC1H1, HNRNPDL, ERP44, AGRN, TNFAIP6, TUBB, PPIB, NASP, PNP, EXTL2, ABRACL, EIF4B, KIF5B, PCSK1N, CORO1C, DDT, ME2, EFTUD2, MDH1, ECHS1, PEBP1, GART, GFPT1, DNAJC9, SORD, PCNA, SSB, ALDH9A1, EEF1D, PTPA, HDGF, ABHD14B, GSN, PTGR1, CAPZA1, IGFBP6, PYGL, YWHAZ, RPS27A, DLG1, MANBA, GAL3ST1, HTRA1, MATN2, B3GAT3, SUMO1, RSU1, CRK, GMPS, CYRIB, ATP6AP1, RPL27, SKP1, ALDH1A1, PITPNB, ACAA2, WDR12, DFFA, RGMB, RBBP7, TWF2, FBLN1, TPP2, NLN, ELOB, SFN, API5, MAP4, TXNDC12, MRC2, RPS16, PDCD5, DDX1, GM2A, RRAS2, S100A13, DBN1, PRDX5, HSPH1, CFL1, HSPA13, SH3BGRL, ILF3, ARPC5, PSME2, GMFB, NECTIN2, RAC1, NCR3LG1, PAIP1, HSPA4, PAFAH1B2, KHSRP, STX7, JPT1, PSMB1, PSMA1, PPA1, NPC2, DEK, CLIC1, ACO1, NUCLEOLIN, LAMB2, USP14, XRCC6, CAD, EIF3M, CAPN1, LRRC59, LAMC2, PSMC2, SPINT2, H4C1, CCT4, UGP2, RPL19, RNASE4, RTRAF, CD44, FABP5, ACTR3, PTK7, RPL31, RPLP2, ERO1A, YARS1, TBCA, ELOC, COPS3, EFEMP1, ITGB1, HPRT1, BZW1, ENO1, HNRNPUL1, DAZAP1, UGGT1, EIF2S3, RBM8A, CLU, SF3B3, MYG1, MATN3, NQO1, PRNP, SHMT2, G3BP1, ALDH1A3, KTN1, DYNLRB1, DYNC1I2, ITM2B, CTSZ, IDE, CAPN2, RBMX, PRDX6, PPP2R1A, SHPK, RPS21, ENTPD6, PFDN6, RPL8, TFRC, NARS1, MYDGF, MTHFD1, PSMA5, DDX39B, EIF3D, SDC4, GDI2, DPP3, TAGLN2, NPEPPS, DDAH1, MACF1, PSMC3, YWHAB, EIF4G1, SRSF1, IPO5, AREG, TOR1B, AXL, CYCS, CD9, QSOX2, GOT2, MIF, EIF3G, RPL10A, TNC, PSMC6, RPS28, SNRPB, CDH2, DDX21, PDLIM1, HUWE1, GOT1, OSMR, BTF3, FKBP10, CDCP1, UBE2K, DDX6, IDH1, RAD23B, COL18A1, DBNL, IGF2R, PSMD5, HNRNPUL2, VARS1, NCKAP1, APOA1, CCT7, RCC1, PSMA2, RPS27, CSTB, MDK, GBE1, CMPK1, PARP1, DAG1, LAMB1, ESD, SLC38A10, RCN1, B3GNT2, S100A16, DCTPP1, NUMA1, VCP, EIF5B, LMNB2, TNPO1, RPL10, VPS26A, CST3, SOD1, BANF1, TCN2, CAPZB, PTGES3, SH3BGRL3, CTSD, PROCR, ACTR2, RNPEP, EFHD2, PSG4, SEPTIN11, ARPC1B, ETF1, VPS35, ACTL6A, ANP32E, HNRNPA1, OXCT1, VBP1, CYFIP1, ADAM17, IGFBP4, VASP, PGK1, PSMD4, LGALS1, APEX1, PTBP1, COTL1, CCN1, NAP1L1, PSMD7, OLA1, CCT8, PLOD3, TUBA1B, PYGB, PCDHGC3, TRA2B, HNRNPA2B1, LGALS3BP, TXNDC5, PTPRS
Column: mmc4.xlsx-all_proteins-Unnamed_1

Genes (1175): SNX12, HSPA13, SFPQ, EIF4A3, ASPH, RPS20, EIF3H, PDCD6IP, QSOX2, EIF4A1, ASNS, RAB11B, UBAP2L, BOLA2, ARF4, CLSTN3, FSCN1, CTSZ, SNRPB, EXT2, RNASET2, NOMO2, NHLRC2, PGD, USO1, S100A11, CCT8, TMPO, GANAB, SEPTIN9, ASL, S100A10, AP2A1, TLN1, PSME2, MINPP1, TXNRD1, CAST, EIF5, XRCC5, MYH10, ERO1A, RECQL, PCOLCE2, NAPA, GNS, HK1, SPINT2, PARK7, CALR, COL12A1, FH, HNRNPH1, CLTC, COPE, HSPB1, CMBL, COPS6, GDI2, PSAT1, TALDO1, ITGB1, PSMD9, API5, ANXA1, FAM3C, RPS15A, ANGPTL4, SPTAN1, GLO1, TPR, CALD1, AARS1, DUSP3, SF3B2, P4HB, EIF5A, HNRNPR, HNRNPH2, SUGT1, RCN1, ISYNA1, TUBA1A, GFUS, DNM1L, IDH1, TSNAX, EPHA2, SMS, MANF, SEMA4B, HNRNPL, PRDX5, ADAM9, COL6A1, PAICS, ERP29, NCBP1, RPL22, DDX17, PAFAH1B1, KIAA0319L, RPL7, NPTX1, THOP1, SLC39A10, ARCN1, APOA1, GPI, PCSK1N, RPL5, TNPO3, ACAA2, PGAM1, IGFBP6, EIF2S2, TUBB, ECE1, MET, PSMA7, RAD23B, PLIN3, BANF1, LTBP4, IGFBP2, FDPS, CDC42, RTRAF, TCN2, ESD, SFN, BCAM, CLTA, DCPS, SDC4, RPS11, EEF1A1, ACTB, GALNS, ENO2, RNASE4, SNRNP200, PDIA4, CUL2, EIF3F, ECH1, ARHGAP1, A4GALT, COL6A2, MTPN, PROS1, PSMD11, GLRX3, PPP2R2A, SYNCRIP, CAPN1, ICOSLG, NPNT, PDGFB, SF1, SPP1, PTPRK, ANTXR1, QSOX1, PITPNB, COPG1, USP5, AXL, BMP1, RPL14, TES, RPL10, NUDC, DCTN2, TGFBI, MAP1B, NAPRT, GPC1, CTSD, PEA15, CAPN2, HNRNPH3, NARS1, PSMD10, HEXB, DPP3, MCM3, HSPA1B, B4GAT1, CTTN, FKBP2, NQO1, DDX1, HTRA1, VASP, STIP1, NCKAP1, ATP5F1B, XPO1, PRSS22, PPIC, KRT18, PSMD2, PROCR, PDLIM5, PTPRF, SRRM2, ARPC3, COL4A1, HNRNPC, RPS23, RBBP4, ANP32E, NSFL1C, STRAP, ARPC4, TPM1, PNP, H2AC6, CTSB, MANEA, FCAR, PDIA3, MAGOHB, DLK2, PPP1R14B, AHNAK2, RPL8, UBE2Z, PSMC6, PFDN1, MAT2A, SRSF1, TXNDC12, SGCE, CTSC, PTPA, NUMA1, XYLT2, RCC1, RPL17, AIMP1, SF3A1, SSRP1, THSD4, CDV3, PSPH, HDGF, PFDN5, MBTPS1, PSMD8, GALNT2, MACF1, PCBP1, PPP1CA, HIBCH, ACO1, TXNL1, MSN, LGALS3BP, ANXA7, VCAN, ACADVL, RPSA, MCAM, ANP32A, PYGL, DDX3X, CRKL, CXCL1, RPS27A, EIF3B, DCBLD2, MYO1C, PRMT1, PSMA3, MANBA, B4GALT1, ARPC2, COL4A2, PFN1, GGH, ENTPD6, PLXNB2, COCH, CDCP1, MESD, SH3BGRL, PTK7, TKT, MARCKS, GLA, TOR1B, EFTUD2, IARS1, LYPLA1, TXNDC5, ACTN4, DAZAP1, RPL7A, PSG4, SDF4, PCNA, ENO1, DCTN1, MATN3, RPS3A, LAMB1, TFG, DYNLL1, NUCB2, NBEA, TPP2, PADI2, CD9, IDE, SRSF7, DCTPP1, NONO, RPRD1B, PLOD1, CCDC124, VCP, LFNG, STC2, XRCC6, UBA3, ACTR2, MIF, TWF2, CFD, ALDOA, IL1RAP, PLS3, TIMP1, EWSR1, NASP, ATP6AP2, CAD, C1QBP, PPT1, PPA1, SHTN1, CSTB, JUP, ADH5, COPB1, STC1, ILF2, ADAM17, ACTA1, NMT1, RBBP7, NPC2, LTBP3, IFT25, FXYD2, STAU1, RPS19, HSP90AA1, SET, CST3, AKR1A1, KIF5B, IPO5, MDH2, CD81, RUVBL1, PSMD1, CPE, APP, EIF4B, B3GAT3, SSB, UGGT1, ATIC, MAPK1, PRNP, PPL, PRPS1, SLIT2, CNTNAP3, ANXA4, USP14, PRDX1, PSMA1, RPS27, MCM4, JAG1, LAMC1, RPL30, GRN, YBX1, PTMA, AREG, EXTL2, LRP1, USP9X, IPO9, HNRNPA0, NUCLEOLIN, PLAU, ACTR1A, RPS3, ALDOC, NDST1, CSE1L, RBMX, RPL24, NPTXR, CNDP2, SEMA3C, PGM2, EIF4G1, HSPE1, EIF3C, LAMC2, PSMD12, ME2, B3GNT2, HSPH1, NAA10, NPEPPS, B4GALT4, PSMD13, DDT, PTMS, MAP1LC3B, ETHE1, GNPTG, ACO2, ALDH7A1, AK1, TXNDC17, PDIA6, RCC2, CCT6A, ADGRG6, DDX21, COL18A1, SLC3A2, GFPT1, NUTF2, RPS21, PSMD4, NDRG1, EIF3E, OSMR, ALDH1A3, DSP, TUBB4B, H2BC14, HSP90B1, ADPRS, VEGFA, CLSTN1, CAPG, CLUH, PCBD1, PSMD5, TIMP2, KHSRP, RPA1, CUTA, RAC1, RAB7A, NLN, YWHAB, SRM, LMNB1, GNB1, TUBB4A, USP7, HNRNPU, GOT1, APPL1, TUBA1C, FAT1, CBX5, SHPK, TUBB3, IRGQ, SORD, PPP2R1A, AP2B1, EPB41L2, B4GALNT1, SRPX, GRWD1, ST13, RACK1, GDF15, UBE2I, UBA6, EXT1, NAP1L4, ETF1, PTPN11, COPS4, HNRNPA1, AP1G1, SNRPD2, AHSA1, DDX42, GSTO1, ICAM1, RPS12, HNRNPK, PRSS23, RPL27, RANBP1, PLEC, DYNC1I2, HSPA8, STX7, HDAC1, EEF1E1, HMGB1, PSMD7, SNX3, METRNL, DDAH1, SND1, VARS1, PTPRJ, MATN2, TRAP1, GM2A, PRDX2, LIF, DAG1, NME2, DDX6, H1-0, APEX1, OTUB1, SCG2, GRHPR, NRP1, LOXL2, HNRNPM, RELN, MCM2, PEPD, OSBP, S100A13, ANXA5, MGAT1, PYGB, UBA1, QNG1, ANXA3, PRCP, MCM6, SH3BGRL3, CD2AP, EIF3D, GART, NACA, FURIN, PCBP2, GALNT7, C1RL, TARDBP, IMPDH2, DPYSL2, GSTP1, KPNA2, LRRC59, UBE2V1, RBP4, S100A16, SEC13, RNH1, ARF1, IMPA1, CPNE1, G3BP1, MGAT4B, SNX9, ILF3, DSC3, PPIB, EEF1D, NECTIN2, PFKP, MAN1A1, DCXR, BUB3, EIF4H, PSAP, PSMA5, TAGLN2, PCDHGC3, RGMB, EIF3A, CLIC1, RDX, MARCKSL1, UFM1, MAN2A1, H1-4, PSMC4, GRB2, TUBB6, CLU, PSMD6, CD44, HSP90AB1, MTHFD1, ACTG1, SHMT2, SNRNP70, DNAJC9, DDX39B, TPM3, COPB2, EIF2S3, SNRPD3, PPP1R7, LRRN4, PPP2CA, MAMDC2, LAMA5, TNFAIP6, CORO1C, GALNT14, SEPTIN11, MAP4, CAND1, PSMD3, AKR1B1, HSPBP1, TPP1, RPL18A, NUDT5, PAK2, ANXA2, CD109, IGFBP4, BLVRB, GSN, GSPT1, RAN, UFC1, MYH9, YWHAH, RPLP0, H1-5, RPL18, RPLP1, RPS5, CALU, RUVBL2, PPP5C, PDCD6, FN1, AIP, AGT, POLR2H, GET3, CAP1, LAMP1, LTBP2, ATP6V1B2, CCAR2, GBE1, TPT1, DNPH1, GLUD1, TFPI, PRKCSH, CCT2, TXN, MYG1, WDR12, ANP32B, CA11, RPL19, SCRN1, PAFAH1B3, PSME3, UBE2D2, TRIM28, YWHAQ, SMARCC2, RPS8, FLNA, BTD, PRDX6, SAE1, SRI, TATDN1, PGLS, CSTF1, NRDC, MGAT2, TNPO1, DENR, AKR7A2, SPAG9, CSRP1, DSG2, ARHGDIA, FEN1, NEO1, CHST3, PSMC1, OXCT1, KPNA4, LMNA, TWF1, HPRT1, GPS1, B2M, FKBP1A, GOT2, WDR77, CDH2, EFHD2, H3C1, DBN1, ADAM10, KHDRBS1, UBASH3B, FBXO2, ELOC, HNRNPUL2, CCT5, SERBP1, MATR3, SRSF9, EHD1, GMPS, RPL13, GBA1, FUS, POMGNT1, PSMA2, BPNT1, MDK, SLC38A10, HSPD1, SDCBP, AIFM1, SERPINH1, EZR, FTO, APLP2, EIF3G, COPS5, SRSF3, FKBP4, LASP1, RPL35A, CORO1B, SUPT16H, TNC, PSME1, ATP6AP1, EFEMP1, RRBP1, PFDN2, PKM, HSPA4, COPS2, CP, ACAT1, PA2G4, CYFIP1, CNN2, ARPC1B, MGAT5, PARVA, DARS1, CARS1, CYRIB, ATF6B, SAMHD1, TPD52L2, DFFA, NUDT21, EEF1G, UBE2N, CD59, PAIP1, RARS1, MAT2B, EIF3I, UAP1, ATP5F1A, SRP9, EML4, COPZ1, TMEM132A, YWHAZ, S100A6, ERH, CDK1, VIM, PDCD10, RPS6, SERPINE1, EEF1A2, NAMPT, ITGA3, FASN, CDC37, PGM1, OLA1, PHPT1, EIF6, SEC24C, DHX15, SNU13, CYCS, ELAVL1, NUCB1, EML2, SIRPA, CFL1, SF3B1, ERP44, PTBP1, SUB1, NID1, YWHAG, LDLR, DNM2, RPL10A, G6PD, SEPTIN7, AHNAK, GALNT4, TUBA1B, MAPRE1, PLAUR, PDGFC, UCHL3, UGP2, SAFB, TRA2A, CRLF1, HYOU1, HNRNPD, EEF1B2, LRRFIP1, NUDCD1, ACLY, UROD, DSC2, VGF, MAN1B1, MOB1A, UPP1, OAF, IGF2, RPA2, HSPG2, FZD6, INHBA, TARS1, LGMN, HGS, COL26A1, RNPEP, RHOA, IST1, SORT1, CACYBP, AK2, TBCA, CS, RPS18, PGK1, YWHAE, MYL12A, HLA-A, KARS1, CBX3, MDH1, HSPA9, RPL4, DBNL, SEMA3A, NEDD8, SERPINA3, REXO2, YBX3, TGM2, NUCKS1, TPI1, CRIM1, MRC2, VPS35, SOD1, HMGB2, CLIC4, PUF60, UBA2, NUDT1, H4C1, HNRNPUL1, PAM, AKAP12, IGFBP7, MFGE8, CTSV, SKP1, PVR, PAEP, QPCT, PSMC2, NOP2, PPIA, U2AF2, CHORDC1, SEPTIN10, EEF2, PCMT1, AHCY, GAPDH, GLG1, TXN2, PSMD14, LAMB2, CNBP, LDHA, CTPS1, ACTN1, RO60, CTSH, CCN1, MACROH2A1, DNASE2, LANCL1, SHMT1, KTN1, KPNB1, TPM4, ALYREF, TGOLN2, COLGALT1, TSN, RSU1, MCTS1, ALDH1A1, DDAH2, PSMG1, IL6ST, CCT4, BTF3, HARS1, GAL3ST1, TRA2B, RANGAP1, HAT1, PRMT5, PFAS, NPM1, RPS7, PGM3, STAT1, CZIB, SUMO1, DNAJA2, RBM39, DUT, TCP1, RPS10, TINAGL1, COPA, LMNB2, SEPHS1, PAFAH1B2, PLS1, ITM2B, CCT3, GSS, SRSF2, RPL3, BZW1, CAPZA1, DNAJB11, SUMF2, CRYZ, DBI, POFUT1, PACSIN2, IPO7, GDI1, UGDH, ENOPH1, NHERF1, ADAM15, GALNT10, EIF3J, SF3B3, GLOD4, NME1, PSMC5, PSMC3, ECHS1, CCT7, EIF2S1, DHX9, CTSA, CHST10, EIF5B, MELTF, PPME1, WFDC2, VBP1, EIF3L, ACTR3, NANS, DKK3, CUL1, VPS29, PDLIM1, NIBAN2, CANT1, THBS1, THRAP3, STMN1, UBE2L3, TBCB, CHMP4B, TUBB8, RPL27A, ADSS2, SERPINB6, ARPC5, CAPZA2, FUBP1, PLOD3, CBS, ACP1, FSTL3, DNAJC8, MYL1, CRK, IQGAP1, VAT1, ADSL, WDR1, PEBP1, PRDX3, RBM8A, VPS26A, MYL6, ERAP1, PSG9, TFRC, PTGR1, RPL11, ME1, PPIL1, TGFB1, DDB1, RRAS2, PPM1B, UXS1, SECTM1, DYNC1H1, NOTCH2, PDAP1, LGALS1, RPL12, JPT1, CAPZB, URM1, RPL6, CMPK1, CNN3, MYDGF, ACOT7, SNRPE, CNPY2, HNRNPF, CBR1, HNRNPAB, EIF3M, L1CAM, ATRN, MAGOH, ANG, NBL1, DSTN, ELOB, UBQLN1, PFDN6, FKBP10, RPS28, ACTL6A, APEH, PSMB6, HINT1, ALDH9A1, AGRN, HAVCR1, GNPDA1, SH3KBP1, VCL, COTL1, HNRNPA2B1, PTGES3, RPS16, ABHD14B, PSPC1, NAP1L1, PAPLN, TMOD3, TWSG1, CAPRIN1, CAT, PDCD5, LSR, GAS6, TMSB4X, SPTBN1, LMAN2, ATP6V1A, FKBP3, CD46, YARS1, BASP1, ACAT2, GMFB, ITPA, PSMA6, ECPAS, EIF3K, CHST14, TYMP, HNRNPDL, CALM3, APLP1, CA2, PRPF19, PTPRS, LTA4H, FABP5, CIAO1, XRN2, RPL31, C3, PABPC1, FLNB, BSG, TKFC, HNRNPA3, LSM2, UBE2K, PARP1, LYPLA2, FBLN1, EPRS1, RTN4R, RPL23A, NENF, RPLP2, SERPINB1, GOLM1, DYNLRB1, CADM4, LDHB, HUWE1, RPS2, IGF2R, BLVRA, CBX1, PIK3IP1, HSPA5, PREP
Column: mmc4.xlsx-all_proteins-Unnamed_3

Genes (1063): AP2B1, PPA1, ADGRG6, CUTA, PRSS23, GFUS, H2BC14, DNASE2, EEF1G, CNBP, UGP2, GDF15, GGH, FABP5, PSMC5, EWSR1, TRA2B, PITPNB, ARF1, DDX1, EFEMP1, PACSIN2, MFGE8, FKBP10, G3BP1, IL6ST, XYLT2, VEGFA, SAE1, LDHA, NUCB1, MAN2A1, BMP1, SORT1, HSP90AA1, RPL10, CACYBP, CPSF6, DDX6, CLTC, THSD4, BAX, CAST, ANP32E, EIF3B, UBA2, CAPZA2, MDK, CD109, PGK1, COPZ1, AHSA1, CAPRIN1, FBLN1, CAND1, SERPINB1, NHERF1, RUVBL1, DFFA, ETHE1, ELAVL1, AREG, HSPB1, H1-4, ACO2, RPL27, PTK7, PGD, SUB1, MTPN, MRC2, SPTAN1, RPL7A, KHDRBS1, CTPS1, COTL1, NQO1, EHD1, TUBB3, XRCC5, ACAT2, MACF1, EEF1A2, RPLP2, B4GALNT1, DAZAP1, NANS, CTSZ, CLIC1, KPNA2, TIMP2, CYFIP1, IGFBP6, PSPH, PSMB6, TWSG1, UFM1, BUB3, EIF3C, PSPC1, CCT7, GLG1, FKBP1A, PLS3, DARS1, PRDX2, CDC42, STC2, FSCN1, APOA1, PSMD11, OXCT1, DDX17, RPL30, FCAR, ATP5F1B, JPT1, HSPA13, TFRC, COPB2, SUMF2, PPP2R1A, HNRNPA2B1, ANP32A, PVR, RBBP7, TUBB8, SNX3, NPTX1, CAPZA1, DUT, CTSH, RPL22, CALM3, CLSTN3, MELTF, TUBB4B, OSMR, THOP1, CCAR2, WDR1, HSPA8, GOT2, HNRNPUL2, PA2G4, AIMP1, ARHGAP1, SNRPD3, PLAU, B4GAT1, GLO1, SPINT2, SORD, PPP1R7, PRSS22, LFNG, PPIC, IDE, LAMB2, RBP4, MGAT5, MYL6, ACAT1, SERPINB6, PDCD6IP, PADI2, PRMT5, RPS27A, SEC24C, RPLP0, PRDX1, DBI, TALDO1, NEDD8, EPRS1, HNRNPA3, TLN1, NIBAN2, CANT1, ERAP1, EXT1, EIF4B, EIF3F, FAT1, CDC37, SNRPB, SH3BGRL, ERP44, DYNLL1, RPS28, CUL2, MCAM, SUGT1, RPL18A, RPS3A, HNRNPUL1, GRN, TPP1, SHMT2, PRDX6, LMNA, HAVCR1, TSN, EEF1B2, GAS6, KIF5B, TMSB4X, CRLF1, PTPRK, PPP2CA, RNASE4, LGALS3BP, TGOLN2, DPP3, NOTCH2, QSOX2, CAPN1, CTSV, PCSK1N, ACTR3, SGTA, ADAM10, MDH2, GBE1, NXN, ACTR2, MINPP1, PCNA, TINAGL1, PTGR1, EIF3G, PNP, TRAP1, EEF2, COCH, NDST1, USP5, ENO2, CNDP2, IFT25, TKT, SUPT16H, VPS35, ABHD14B, WDR12, TXNDC12, GLA, PSMA7, H2BC21, CSTB, ST13, NAP1L4, GLOD4, SDF4, GFPT1, SEPTIN10, EEF1D, PTMS, CARS1, ESD, TGFBI, YWHAZ, RGMB, EIF3D, SEPTIN7, RUVBL2, TUBA1C, RAC1, KARS1, SEPTIN9, APLP2, GAPDH, DBN1, TUBB2B, HNRNPA1, MGAT4B, MAMDC2, BTF3, PRDX5, TRA2A, ICAM1, DDT, HK1, ATP6V1A, NUDT1, ERP29, NPM1, FLNA, EPB41L2, EIF3I, DNAJC9, PDCD6, DDX3X, SLC39A10, GSN, PCBP2, JAG1, TNFRSF12A, ANXA3, XRCC6, BLVRB, LMNB1, LDLR, RRBP1, PSG9, ALYREF, SNRNP70, SHTN1, MIF, PSMD14, PSMD7, ERO1A, RPL35A, CLU, CMBL, RACK1, VIM, ARPC5, PTPA, S100A10, SERPINH1, RANBP1, ACP1, NAE1, RPL27A, DSTN, DNM1L, GSPT1, APEH, MAP1LC3B, ATF6B, PSMB4, P4HB, MGAT1, TXNDC17, INHBA, COPS2, MATN3, SEMA3C, PYGB, PPIB, TCP1, LAMP1, PPP5C, LTBP2, EIF3M, GAL3ST1, ITM2B, CA2, PSMC4, NME1, CTSB, RARS1, DLK2, SKP1, ERH, ZNF207, HEXB, CBR1, YWHAQ, ANXA5, FKBP3, STX7, XRN2, JUP, EIF4A1, LTBP3, DPP7, PLOD3, ADH5, PEPD, CYRIB, NUTF2, PLS1, RPS2, RPL24, RPS12, TWF2, MDH1, IST1, HSPA4, NONO, FTO, COPS3, SAFB, DCTPP1, POLR2H, GPC1, HAT1, CNTNAP3, EIF2S3, PSMD8, MAN1A1, MSN, CAD, CCN1, IPO5, SIL1, BCAM, TATDN1, FZD6, KTN1, PPIA, PSAT1, FN1, RPS3, EIF5B, CTSA, EGFR, NBEA, AHNAK, NUDC, EFHD2, RPS11, HNRNPR, PDIA4, PDLIM1, PAFAH1B1, SNRNP200, BANF1, AKR7A2, NASP, PEBP1, NAA10, SEPHS1, THRAP3, MOB1A, MAT2B, AK1, SSRP1, ENTPD6, VCL, ATP6V1B2, DKK3, NUCLEOLIN, PFDN5, COL6A1, CCDC124, PFDN2, GMPS, AP1G1, IGFBP2, EIF5A, LTBP4, UBA3, NPNT, CYCS, PTMA, RANGAP1, TPI1, UBE2N, LDHB, SDC4, RPL12, HDAC1, PHPT1, ATP5F1A, RAB5C, S100A11, SEMA4B, CD9, PTPRS, UBE2K, PDCD5, PFAS, CD44, PAK2, SRM, UBE2V1, TPD52L2, YBX1, GOLM1, QPCT, PSMA5, CTSC, RPS8, AKR1A1, SCG2, H2AC6, PSMD5, LOXL2, PAFAH1B3, CADM4, RPL7, LAMA5, HSP90B1, SECTM1, HNRNPAB, CDV3, CD46, H4C1, GOT1, GNB1, TUBA1A, HMGB1, TNFAIP6, KPNB1, PDAP1, EIF3J, PPT1, ANXA1, HPRT1, SRSF7, MAP4, VASP, PLXNB2, EIF4G1, FUBP1, SET, HNRNPDL, FSTL3, TUBA1B, GDI2, ECHS1, SH3BGRL3, CMPK1, DPYSL2, LRRFIP1, S100A13, TGFB1, SMS, ACTL6A, EIF3H, SF3B1, EIF2S2, SF3A1, UGGT1, ETF1, VBP1, MAGOHB, LIF, PGM1, USP14, MBTPS1, HINT1, CS, EIF3E, FAM3C, SNX12, ELOB, ACOT1, PGM2, HNRNPF, RRAS2, KHSRP, RPL3, MTHFD1, ILF2, IGFBP7, HSPA9, PCBD1, OLA1, RPL6, DCTN2, ADPRS, YWHAB, SLIT2, PSMC3, MGAT2, UAP1, MCM4, TUBB, HSPA1B, SHPK, SDCBP, SF3B2, TARS1, NLN, PTBP1, TWF1, UBAP2L, TPM1, BZW1, PAFAH1B2, SF1, PREP, PLOD1, ANP32B, PLIN3, PSMB2, RPS19, SEMA3A, DAG1, RPL18, PABPC1, CRKL, ADSS2, NEO1, NPEPPS, GNPTG, RPL5, ARPC2, NUDT5, VARS1, RAB11B, GBA1, CCT4, FXYD2, EIF3K, IPO9, TAGLN2, PPP1CA, RPSA, UBA1, RPS6, HNRNPC, IMPA1, CDCP1, USO1, PSMD1, SRP9, TMPO, CAP1, PCOLCE2, PFDN6, RANBP3, EXTL2, TPM4, ATP6AP2, GART, ATRN, MAP1B, PRPF19, L1CAM, COLGALT1, IPO7, DSC2, EIF5, ACAA2, S100A16, PLAUR, GSS, PSMD2, API5, PFN1, CORO1C, WDR77, PRCP, DYNC1I2, ADAM9, ALDOC, RCC2, DYNLRB1, ELOC, RAN, CPE, CCT3, PYGL, SRSF2, ARCN1, RPL4, PSAP, HSP90AB1, HNRNPD, CLIC4, ABRACL, STMN1, SERPINE1, TFPI, ICOSLG, C1QBP, PRNP, ASL, BPNT1, MYH9, TPM3, EIF6, STAU1, OTUB1, VAT1, TRIP10, PSMA1, PSMD10, SSB, ECH1, CSRP1, MAGOH, TNC, TMEM132A, NACA, PSMC2, AKAP12, RPL19, PAICS, NAP1L1, NUCB2, TRIM28, GSTO1, PPIL1, NECTIN2, RPL10A, COL4A1, EFTUD2, TCN2, B4GALT4, MET, RPS15A, RPL31, B3GNT2, CORO1B, RDX, BASP1, COPG1, NENF, COPS5, EXT2, BCCIP, ECE1, ITGA3, ACTG1, PKM, PSMB3, CAPN2, DDB1, EIF2S1, CTTN, GMFB, GLRX3, CD81, B3GAT3, SPP1, COPS6, SFPQ, DUSP3, AK2, ATIC, LUC7L2, SGCE, H3C1, ISYNA1, MRTO4, CLSTN1, SMC4, ALDH9A1, GSTP1, LGMN, NAPRT, DDX39B, HNRNPM, SRSF1, EIF3A, AKR1B1, B2M, CHORDC1, EZR, RPS20, RCN1, CCT5, ATP6AP1, HSPH1, POMGNT1, NRP1, ENO1, MANF, DCTN1, EIF4H, CNN2, SLC38A10, UCHL3, PSMA2, ADSL, PLEC, MYG1, A4GALT, ANG, FBXO2, MYH10, PARK7, SLC3A2, LTA4H, UXS1, PRKCSH, BSG, IDH1, VPS26A, ENAH, AP1B1, LMAN2, RHOA, RPS27, EIF4A3, PSMC1, COPA, TXN, FLNB, UFC1, HNRNPU, PROCR, ITPA, ADAM15, RPS16, CCT2, HSPG2, RBMX, PPME1, COPB1, PAIP1, EEF1A1, HSPD1, CBX5, GALNT2, CRK, PCBP1, NPC2, LRRC59, PSME1, PSMB1, TGM2, HSPE1, FKBP4, ANXA2, MCM6, FUS, SEPTIN11, PDIA3, MAPRE1, ACTN4, ACTR1A, PCMT1, GM2A, DYNC1H1, CAPG, YARS1, UBE2L3, APP, ARHGDIA, ACLY, ACTB, NSFL1C, ARPC4, TPT1, SEC13, SCFD1, ACTN1, MYL12A, ASPH, ITGB1, CLUH, HIBCH, DSG2, RELN, ARPC3, TXNRD1, TNPO1, AGRN, UBE2Z, CHST3, IL1RAP, HLA-A, PAM, DSC3, PSMD13, RPL13, CTSL, FURIN, DNAJC8, ME1, APEX1, SYNCRIP, CST3, DHX9, RO60, KIAA0319L, SRI, PSMC6, NPTXR, G6PD, LSR, SIRPA, SHMT1, GNPDA1, PSMD9, LMNB2, GLUD1, ARPC1B, GPI, SPTBN1, STRAP, UBE2I, PRDX3, KPNA4, RBM8A, TXNDC5, CRYZ, PGLS, GNS, CALR, ACOT7, RPL8, COL26A1, GALNT7, GDI1, CBX3, STIP1, ACO1, HNRNPK, MCM3, GRHPR, HSPA5, METRNL, RNPEP, SERBP1, TIMP1, CHMP4B, HNRNPH3, B4GALT1, PSMA6, PUF60, RPL14, NME2, PFDN1, RPA2, POFUT1, AHCY, SND1, CFD, DCPS, YWHAH, YBX3, RPS21, COPE, WFDC2, PRMT1, HNRNPA0, CFL1, YWHAG, GALNS, RBBP4, MCM2, CCT6A, BLVRA, RSU1, PSMD3, BTD, PSME3, DBNL, PEA15, SUMO1, LRRN4, LAMB1, ALDH1A3, HNRNPL, HNRNPH1, H1-5, CSE1L, COL12A1, PTPRF, TBCA, PDIA6, PSMB5, DCBLD2, IGFBP4, SFN, RPLP1, RCC1, COL18A1, SUMO2, PFKP, GALNT10, DDAH1, UBQLN1, CCT8, NUMA1, AGT, HYOU1, NMT1, ENOPH1, TFG, RECQL, RAD23B, RPS23, LAMC1, LASP1, ASNS, IMPDH2, COL6A2, SNRPD2, PSME2, NBL1, NID1, CDH2, SF3B3, CLTA, CAPZB, ALDOA, MAN1B1, HTRA1, FASN, CIAO1, XPO1, RPS5, CPNE1, RNH1, NARS1, SRPX, CD59, DNAJB11, CNPY2, COL4A2, PROS1, YWHAE, VCAN, AXL, IRGQ, PTPN11, IQGAP1, LAMC2, MAT2A, NRDC, S100A6, TOR1B, HUWE1, RPL23A, AARS1, THBS1, U2AF2, SOD1, GANAB, PGAM1, GRB2, MATN2, PARP1, MANBA, AIFM1, CAT, VCP, BCLAF1, KRT18, ILF3, CZIB, TXNL1, EPHA2, TPR, PSMD4, CBS, HDGF, ALDH1A1, DDAH2, TPP2, PDGFC, IGF2R, STC1, SCRN1, QSOX1, PSMA3, PTGES3, PSMD6, FH, NCKAP1, LGALS1, EIF3L, CRIM1, UBE2D2, NOMO2, CTSD, ADAM17, PIK3IP1, TYMP, CALU, ME2, VGF, PSG4, MYDGF
Column: mmc4.xlsx-all_proteins-Unnamed_5

Paper: PMC12005352 (part 4 of 7)
